Paper: PMC8521735
Gene lists read by software from the paper's tables and supplementary files (Rummagene). Names were converted to human gene symbols, whatever the organism studied; row order is not kept.

Column: sj-xlsx-2-GAE-10.1177_25168657211051755.xlsx-Gene_List-Gene
Caption: sj-xlsx-2-GAE-10.1177_25168657211051755 – Supplemental material for Global Histone H3 Lysine 4 Trimethylation (H3K4me3) Landscape Changes in Response to TGFβ  Click here for additional data file
Genes (1265): GSPT1, ATE1, NXPH1, FOXP2, EIF1AX, TMEM108, GLRX, HAPLN1, CARD14, GZMB, ITGB8, GRPR, LGALS12, PDZRN4, PTPN23, PPP3R1, SPTBN1, MAP3K5, CARD8, PTGS2, PTPN11, TJP2, VCL, NDUFA12, BAZ1B, OXCT1, MMP3, LONRF2, ZNF346, KPNA5, G3BP2, PDCD6IP, AGPAT4, AIM2, SUDS3, CTNND2, MRPS28, CD59, GALNT12, SLC9A7, MORC3, EIF4G3, NUFIP2, PHACTR1, NTN4, PIGA, TSC22D1, FEZ1, NUMB, TBK1, PDK3, ARID4A, CENPF, SMYD4, CREB3L2, UXS1, KIF18A, SPRED1, TTPA, IHO1, SS18, DARS2, ZNF175, SLC25A21, WAC, TBC1D5, CXXC4, LACTB2, SASH1, MCOLN3, STK38L, TNFSF15, LRRC28, CRISP1, ARHGEF9, MNAT1, AIG1, BET1, MYO1F, ADAMTS16, SLC4A4, TMOD1, VPS29, SACM1L, XRN1, MID1, STK31, RANBP6, KLHL7, CACNG7, CYFIP1, RPS6KA2, ZNF180, SNAP25, GLIS3, SCG2, CFH, RAI14, AGBL2, TG, KCTD3, VPS36, SLC25A28, VGLL3, EPX, UBP1, GPRC5A, PXK, DTL, ETS1, PRKD1, EBPL, RIC8B, CCDC47, PDE4B, DHX29, XRN2, UXT, PARN, BAG3, ELK1, AKR1C3, ARHGAP6, FAM50B, ABHD6, MTAP, ACTR10, SLC9A8, DMXL2, PFN4, NPEPPS, RIOK1, C1QTNF5, SMAD4, SUPV3L1, SIPA1L1, GRAMD1C, PTGES3, SNX15, USP8, PKMYT1, SERPINI1, UBAP2, RAB5C, TNRC6C, GLB1, NTNG2, UNC5D, COL27A1, CLCN3, PLEKHA6, ARID1B, ABI1, FGF17, ADAM22, SRRM1, FAM107B, ARFGEF1, DZIP3, RASL11A, SLCO2A1, KIFC3, KCND2, YY1, SFI1, SLC35E3, PLEKHA3, NSMAF, HLA-DMB, SLC16A4, PHC3, POLG2, THUMPD2, UBE2E2, SYPL1, ZHX2, MRPL1, TTLL1, ZNF562, GPAM, SUV39H1, ASCC3, MECP2, MYOM3, SYT1, EFHB, CPE, DENND1A, PTPN2, QTMAN, CNOT4, CYP4V2, UTP14A, FNDC3B, NSMCE1, PRDM2, TCP11L2, PRDM10, PTGER4, GOT1, SPTY2D1, MTDH, CTSC, HELB, RRAGB, GPC6, KRABD5, RAP1B, DNAJC15, LRBA, AR, SCYL2, RIMS2, ZDHHC13, STIM1, ZMYND15, FBXL20, RRAS2, HSDL1, TMEM18, VPS4B, AUH, ASL, RUVBL1, ZNF707, WWP1, PTER, SAMD4A, KCNAB1, RPH3A, NVL, FRS2, USP7, STIL, PCOLCE2, GSK3B, SPATA6, SYNE2, EYA4, CPLX2, YWHAE, WASL, TTL, LRIG3, UBE3A, BOC, ABCA6, ZDHHC5, TCF12, IL7R, EVC, PTPN13, CNIH3, SLC39A11, STMN1, NCKAP1, BIRC2, BDP1, DICER1, SGCZ, MKLN1, PAM, PTGFR, CLEC3B, BIRC3, DYNC1I2, SPSB1, OPHN1, MRM1, DPP4, ITPKC, PAK2, GPSM2, RGS17, TMEM67, COBLL1, FADS1, UGT3A2, MASTL, NEK1, RBM17, GMNN, CHD1L, SEC24D, LRP12, WDHD1, DDX21, LYST, RPL41, PPP1CC, COPS2, P2RX5, RGL1, TANK, CLDN14, KRIT1, SPHK2, GDPD5, STYX, PPARG, HUS1, NNMT, MAST2, DNAH11, MCM6, DGKI, RCBTB1, TNFAIP1, TBL1X, PLXDC2, APC, MYBPC2, MBNL1, ADK, ZNF528, KIF21A, SCLY, CLTC, TMPRSS9, CACNG8, RBM4, TMEM26, ATF2, TSLP, CAPZA2, SFXN5, TIMD4, SLC9A9, GRIA4, NCOR1, PLSCR4, ANKRD13C, NME7, ZNF557, MAT2A, EPM2A, SHC4, PRICKLE2, DEK, BST1, RPS6KA3, CAMK2G, PSPC1, RAVER2, THADA, BMAL1, GTF2I, LUC7L2, PLA2G4B, PRKAA2, BICD1, DMRT2, MASP2, EPS8L3, RASGRF2, ALG9, NAALAD2, VPS39, PPP3CC, ANKRD26, CDKAL1, APBB2, ITGAV, PSD3, PPP2R2A, STK39, CATSPER2, LSG1, WDR27, DTNB, CCDC7, POPDC3, SLC38A6, TECTA, ARL6IP5, DDX24, GIT2, ZAN, MIPOL1, CNTN5, AP3M2, PPFIA1, ZNF665, AMOTL1, MRPL42, ROCK1, DNAJB4, ILKAP, BCCIP, FUT8, RUSC2, CDK5RAP1, AP3B1, ZNF267, ZBTB35, PSMA2, MAP4K4, PRKAA1, GARNL3, GFPT1, DLEC1, TASL, NUBPL, ATP6V1B1, CDON, CRIPT, ITPK1, DNAL4, ARRB1, CSNK1G2, AKAP6, RHOBTB1, CAPZB, ITGA4, KLF7, R3HDM1, RPS6KA5, HTATIP2, ST3GAL5, SYNE1, EPB41L4A, NFKB1, CD24, CEP43, RAB15, CD163L1, UACA, DGKB, KPNA1, ARHGAP15, GMDS, PLB1, RIGI, ZNF326, USP44, GGA3, HIPK1, MPHOSPH9, ANKRD46, MYO1E, OSBPL9, IL1RAP, BBS5, NDRG3, JARID2, TULP4, CXCL11, CBFB, EFNA5, ANGPT1, DENND3, PDC, SOSTDC1, BMP5, CBS, ELAVL1, PTPRE, ACE2, RUNX1, MITF, NRF1, PCDH9, ZBTB11, NCOA3, GANAB, LMO4, PIK3R1, ANTXR2, PDCD2, ARNT, PHF11, FBXO38, REV3L, MAN1A2, FKBP3, FECH, AP1G1, BAIAP2L1, ELF2, DHTKD1, VRK3, GOSR1, GGH, FANCL, TTLL7, PELP1, DOCK11, ACO1, ARHGAP24, SNAP29, SAFB2, TBL1XR1, LUC7L, HP1BP3, UBE2E3, SYT2, USP13, USP28, TBCA, SUGT1, LTBP1, SNRPE, HIF1A, IQCH, HSPA8, CLASP1, UVRAG, PKD1L1, ATP10D, SYTL3, ANXA1, SYT4, PNPT1, HLA-DPA1, ARSB, CYP4F11, FHL1, SLC27A2, RASA3, EEIG2, SLC25A25, CALD1, TRIM38, PEX6, PCM1, DNAJB6, PKD2L2, TNFRSF19, POP1, FASTKD4, SEMA6D, ALDH3A2, CSF1, DCHS1, GPX7, TTC21B, IFT52, RBMS3, SNRPD1, RIF1, CUL2, PRDX4, FUCA1, ZFHX4, REG4, CPXM2, WBP4, MNT, AEBP2, FHOD3, ZDHHC9, COL21A1, VPS37A, SYT11, TXK, GTSE1, SLC4A8, CPNE8, OXR1, NXF3, CCT4, DECR1, TRIM24, DHX57, BDH1, PPP1R15A, FAM76A, TRIM14, MAPRE3, COPE, ZNF521, DLC1, SLC39A9, CYB5A, NBN, GNAQ, RNF8, GPR155, LUM, PIGS, TMEM64, CCNE2, TEX13A, PARP1, ZDHHC17, TEX11, CPT1A, MYOZ3, PEBP4, TBXAS1, RFC3, DNAI1, IL16, TFEC, DDX59, CSNK1A1, PHKA2, ODAD4, ARHGEF1, POR, CDKN2D, TAX1BP1, CASK, CYP39A1, IKBKB, PSMC3, GPRC6A, ZNF565, STX8, POLR1F, BNC1, BTRC, BNIP2, COL11A2, RYK, RAD52, POLR3C, SLC7A6OS, KLHL21, SLC19A2, HDDC2, FOXA1, DNAH5, SPAG16, FNBP4, CSMD3, F13B, VDAC3, VIT, IMPA1, ZNF572, HSPA2, IQCB1, GNPNAT1, NEK9, DCP1A, MAGI3, NKRF, DPY19L4, CRTC1, CREBL2, PRPF8, RBM25, RCL1, RNASE8, CAMK1D, RFC1, ZNF680, SULT1B1, CLPX, EDEM1, FSTL1, KCTD15, GLT8D1, SLC22A15, ATF7IP, SUPT3H, CCNDBP1, TXNL1, ST3GAL1, KATNA1, UNC5C, GPRASP2, GBP1, RAB18, ATP2A2, NAV3, MKI67, FBXL17, TRAPPC2, FOXP1, ANAPC1, GPA33, MTRF1, APH1B, NEGR1, FUT9, ZNF701, ZNF239, PRPS2, EVI2A, PGS1, HPS5, LHCGR, GRWD1, FBXO8, KIF13B, PRKD2, TNFAIP6, SERPINB6, SLC39A14, SLC6A6, ATRNL1, SRGAP1, LRP11, ATP9A, AADACL2, LPP, RAP2C, PPFIBP1, SH3D19, IGSF11, NFAT5, DYSF, TMEM37, AFG2B, GLI4, LSM4, RTN4, PPRC1, WDFY2, AP3D1, EML1, ST7L, HTR1D, LDHB, CREB5, PLEKHA1, PPIF, NUP210L, PAK3, MPZL1, PLA2G4A, PRDM5, PLCB4, APLN, NCOA5, MORF4L2, RICTOR, DDHD1, ZBTB16, SCYL3, SETX, TMC2, PIK3C3, HDAC2, POLR3B, SNX25, NRXN2, MUC4, TATDN1, ACOT9, CASZ1, KCNMB3, HMGCS1, TEC, SRPK2, TRAK2, SP8, RNF148, CDKL2, GBP2, TRIM44, POLE4, FRY, LRRC49, CFL2, TNRC6A, ATXN1, PSKH1, POU2F1, MAP2K6, PTGIR, FRMD6, SLC29A1, ADAM10, SNAP23, RBM4B, ARMC7, VPS37B, AKAP8L, SMPX, SSU72, TXNIP, LANCL2, ACOT7, HIVEP1, ESCO1, TMCC1, NR4A3, IPO11, ATP2B1, ABCD3, TUSC3, FGF14, LRRC39, EPB41L1, ERRFI1, PRRG1, LYPD5, VAPA, SPTLC2, PAFAH1B2, SLC11A2, AHCTF1, SEMA3A, CYP4F12, PKD2, DCPS, OFD1, TNFSF14, PTPRN, DUSP10, HADHA, TNFRSF11B, PLEKHF2, ARFGEF2, GATAD2A, KCNH7, PRKCE, MAP3K3, XPO6, MAPK1, FBXO32, BSDC1, ZNF597, SMYD2, ZNF490, FCHO2, ATF5, GLG1, SRFBP1, ARID1A, TCN2, IL15, ALDH3B1, EPC1, ESRRG, ATP11C, FOXK1, FSIP1, TRIP12, PTPRA, CCNT2, API5, LPXN, EPS8, UQCRC1, KEL, TDRD9, NDUFS4, GZMH, BCAS3, WNT5A, NAT9, RGS12, RGS3, INPP5F, COG3, PKIG, KMO, KPNA6, MEF2C, SLC39A2, SSR3, METAP2, PLXNB3, MYL4, OXNAD1, NUP93, TBC1D19, ZNF333, PTPRM, ZNF268, TP53BP2, DDI2, EHHADH, TARBP1, RLN1, SOCS2, L3MBTL3, C1D, ANXA2, KIF2B, IL24, GOLM2, MCC, SOD3, WFDC1, CXorf38, ADAMTS19, ACSS1, PCCA, LEPR, PRRG4, CPB2, MAP1LC3A, ZBTB7A, CD164, TTLL5, IDS, PDGFD, DHX8, CAPN5, CAB39L, RSRC1, GRIN3A, KATNAL1, GAS1, QKI, NR3C1, TSEN2, RGS13, ADAM9, MSH2, SEMA3D, SRP54, EML4, SLC10A2, RCHY1, SMS, ZCWPW1, DDX42, SOX12, ZDHHC20, SUCLG2, TM4SF4, GPR137B, SAG, RPS6KB2, ATG5, SHPRH, CUBN, STX17, MMP12, SHCBP1, SCARB1, TGFBR1, MAGEA12, SECISBP2, RAB35, GSTK1, DENND4C, CSNK1G1, CDC42EP1, PSEN2, MIER1, TBC1D22A, CHD5, ZNF143, RUFY1, TRPM7, AMPD3, IGF1R, CNDP1, GNG2, RPL7L1, GRB2, OSBPL8, SH3BP5, MARK3, ANP32E, CCDC62, ADARB1, BRIP1, RBBP8, GH1, SOCS6, CLEC12A, SLC2A13, ANKFY1, EFHC1, PDZD4, LIPC, DGKD, PTPRR, MFAP3L, CFDP1, TDRD3, HMGCLL1, OLFML3, TNIP1, PAWR, SS18L2, DPF2, FOXJ3, ASB3, ACTB, DDX46, NPAS2, GALNT13, ZZEF1, ADAMTS2, MFGE8, OLFM3, FAM32A, TMEM87A, GLCCI1, CNN3, RHAG, GTPBP1, SF3A3, IER5L, BFSP1, SLTM, IFI44L, ASCC1, LOX, MAGEC3, PBX1, PRKCQ, CASC3, INPP4A, TXN, SCARB2, ABCB10, SERPIND1, MAN1C1, ASAH1, TSLIG1, LASP1, SYN3, RERE, MAP3K13, AP4S1, ZNF655, PTPDC1, CDR2L, SNRK, ACSL5, CDH22, CACHD1, FJX1, CD28, SCFD1, LRP1B, GRID2, FBXO34, ATG3, LEF1, PHC2, CSF2RB, ZCCHC3, EPS15, CCAR1, GNL3L, DPYD, CREM, STAT3, MXI1, ANKRD11, RIMS1, SIL1, RRM2B, CRADD, PDE5A, GTF2A2, PAPPA, ABCG8, SLC12A5, TMEM50B, LRPPRC, AGPS, HADHB, ATP1B1, CA12, GCLC, SEC14L1, SLC28A2, VEZT, ZNF585B, AKAP13, PDHX, NEB, NPAS3, LSAMP, HSDL2, PRDM1, BZW2, SNAI1, ARHGAP10, UBE4B, LAMB4, ABI3BP, USP10, SNX16, ZNF415, CGRRF1, PHF14, HR, ZNF317, PDK1, NOL10, CD99, OPTN, C1orf52, ADAMTS12, SIX1, EED, SEC61G, MTX2, DENND4A, ARHGAP21, USP3, ABL1, GUCY2F, PRKAR1A, MMP15, TNKS, GULP1, ADIPOR2, POLD3, POU2AF1, PPP4R1, ANXA13, SGCE, CRLF1, TKT, ZNF160, JMJD1C, PLEK, RDH12, FGF13, PRDM9, PAXIP1, NPR3, SEMA3E, ZBED4, HESX1, GTF3C5, PRPS1, DDX1, SNX14, PDHA2, DYNC2I2, C14orf39, MEIS3, NIPBL, LETMD1, BCL2, SMAD6, DENND1B, USP37, REPS1, TCF4, OSBPL6, HMGA2, GOLGA4, PTBP2, HSD17B12, MCCC1, NEDD4, SPP1, ITM2B, PARD3, BTLA, ABCD4, DAB2, TGFBR2, SLITRK6, RBBP6, CNKSR3, ENAH, TATDN2, CSDE1, ANKRD44, ARL15, SMAD5, LRRC8D, DIXDC1, PRKAR2A, ZFYVE28, IPO9, BASP1, GRIA2, ITPR2, HIBCH, PPP1R3C, NT5M, ZNF451, SLC37A3, NFIB, OSBPL3, ELP4, LRRC1, UBE2G2, EXO1, KLF6, PKIB, DST, RPS23, CKS2, LAMC1, TRIB3, FOXJ2, RNF113A, DIP2B, CDH18, IFIH1, NSUN6, P4HA1, CYCS, HERC1, ROR1, MAP4K5, ELAVL2, MYF6, TXNDC12, PPP2R5C, KREMEN1, CCDC6, RCBTB2, CTH, ATP8A1, CYRIB, LIN7A, STAU2, RRM2, TMEM80, STK32A, AKAP10, PRG4, IFT57, DUS3L, PWP1, DYNLL2, SACS, PRDM4, FANCC, STK24, FKBP7, PKD1L2, FANCE, NCOA1, GIT1, MLLT3, UBQLN2, SUMO2, WDR64, EXOSC7, ZNF227, CPNE4, UBE2T, USP30, CLEC2B, MYO1B, ARHGEF12, RAB6A, POLR2A, CASR, PTP4A1, TYRP1, PITPNB, PLEKHA5, SON, UBTF, SH3KBP1, RNF38, BTBD10, MOSPD2, RASAL2, POLM, ZBTB20, ARL5A, EGFR, TBC1D4, TAF1C, SURF6, CRELD1, COQ2, TYW2, SERAC1, PDE6A, TPK1, MEIS2

Column: sj-xlsx-4-GAE-10.1177_25168657211051755.xlsx-Gene_List-Genes_-_Present_in_TGF_conditioned_moDCs_and_Shows_increasing_fold_enrichment_H3K4me3-24h_H3K4me3-6h_in_our_study
Caption: sj-xlsx-4-GAE-10.1177_25168657211051755 – Supplemental material for Global Histone H3 Lysine 4 Trimethylation (H3K4me3) Landscape Changes in Response to TGFβ  Click here for additional data file
Genes (2325): SNX32, DLG1, SEPSECS, ZDHHC13, TANK, MECP2, LETM2, REEP1, LIN7A, APH1B, SLC38A3, GIT2, TTL, PLD1, ZCCHC4, MAP4K5, TSPAN18, ACER3, CRTC1, EXD1, NR1H2, LSG1, HEBP1, DIP2B, SDR39U1, HNRNPR, GPR107, FHL1, DSCAM, SLC19A2, KIF5A, PARP4, BCCIP, WDR64, SLC35E3, AP1S3, S100A4, MAP4K4, CSNK1A1, ENTREP2, STXBP4, KLC1, POLG2, CNOT4, DPYD, AKAP10, KHDRBS3, GPX8, KDM2A, RALGAPA1, DHPS, CLN8, TBK1, CCDC7, FARSB, INTS7, LENG9, KDM5A, CKLF, KLHL36, CRYL1, PPM1B, SEL1L3, MPHOSPH9, ARFGEF1, MFRP, CCAR1, RBBP8, MXD1, REEP3, USP37, ELF2, C1QTNF3, HMBOX1, FNDC3A, SECISBP2L, MPZL1, PNPT1, CEP192, INO80, EFCAB5, BBX, NRTN, GALNT10, HIPK1, HDAC2, CREBL2, TNRC6C, DDX10, RAB35, SNPH, MRPL42, VEZT, ERAP2, UBE2E3, LEKR1, PLXNA2, RPL41, SERPINI1, CPT1A, CRTC3, SLC9A1, ULK2, FAM32A, RTKN2, BAHD1, OXCT1, DCAF4, TLK1, KATNA1, CFL1, CNDP1, TDRD3, PPME1, TRMT61B, OTUB1, COX4I1, DNAJC7, GSPT1, POLD1, FBXO38, CDC14A, GINS4, DGAT2, KLC4, MYO1B, ADAM10, DGKH, RNASET2, IGSF3, TGFBR1, VAC14, CHD7, APP, IL2RB, GANAB, PTPN7, FAM184A, SH3D19, LRRC39, SMARCA4, ZNF273, TAF1B, TXN, SAMHD1, PPP2R1A, FAM161B, CCDC122, BLTP3A, CWF19L2, TMEM231, BOLA1, NDRG3, HSDL1, CEP120, XRRA1, BFSP1, MYO15B, C6orf89, PRDX3, LNP1, SAG, ZNF563, RPL39L, TTC7B, TUBA4A, SEC24D, KIAA0040, RPA3, SKP1, FMNL3, BEST4, RBM27, GFOD1, GATAD2A, SNX15, SASS6, ADAP1, DEK, KRABD5, RAPGEF1, SUGT1, ADAMTS15, GNL3L, PKMYT1, OSBPL3, SLC4A4, AIM2, NOD2, SLC7A2, ARHGEF9, ORAI1, HLA-DRB1, CARM1, SNX31, ZEB1, HIF1A, AGPAT4, ABCC8, MADD, DECR2, ROBO4, CASK, BBS9, ZNF562, UBE2T, CEP250, NBR1, RFX4, ZNF19, PLAGL1, ARMC5, CIC, RGL3, DCAF13, PRDM11, GOLGA6B, CIRSR, UBE2I, ZNF335, PDHX, TM9SF4, HIVEP3, GLB1, LHPP, FLNB, PRDM4, GTF2I, CLIP3, PARP15, ZNF317, B4GALT5, GEN1, FOXJ3, MAP3K14, PLEKHB2, PCSK5, KRAS, HNRNPUL1, TMEM130, ZNF586, NICOL1, UBTF, KNTC1, BET1, MCM6, ICAM3, SRR, POLE4, HELB, CBLB, PEBP1, MYO6, COX7A2, GTF3C5, PIH1D2, ST7L, RIC8B, USP3, GANC, TBC1D7, ANKRA2, SRFBP1, TBC1D22A, NME7, MYBL2, GTPBP1, C1GALT1, BOLL, CSNK2A1, ACTR3C, TNIP1, LY75, DENND3, PHC2, SH2B1, VPS39, API5, ELMO3, SLAMF8, PTGES3, PRKAA1, EIF2AK2, WWC1, TMCC1, WBP4, AP4S1, TRIO, ZNF528, HDDC2, KIF21A, NLRC5, NTNG2, STOML1, ING4, EPHA4, SIRAL1, MFSD11, LRBA, GLG1, TADA2A, CCT7, MRPS18A, SCLY, SCARB2, GOSR1, ATP6V0A2, MTDH, HSDL2, ODAD4, BTLA, SLC9A8, PLXNB3, CHN2, TMEM38A, UBE2E2, GALNT3, PDE5A, SHPRH, TMEM229B, CCDC112, FRY, ITGA1, LYST, TBC1D23, PRKG1, METTL6, DYNLL2, PCDHGB6, TNFRSF10D, LSM5, ACOXL, ASB3, MAST3, LEPR, TSLIG1, CACNA2D4, GMNN, PIK3CG, PLCG2, SUCLG1, DHTKD1, CNGA4, CTSA, ZNF136, DIS3L2, COG3, TCF12, RXFP4, RFC3, PLEKHG3, HAUS5, KCTD3, CD79A, FZD3, RGS17, SLC5A10, ZNF687, VPS41, FNIP1, GTPBP10, CUL9, DEF8, TTC4, CDH23, VDAC3, PHKA2, ZNF761, ESRP2, DENND5A, GEM, CCNDBP1, SCGB1C1, RYK, RNF38, ARHGEF12, SORL1, COPS2, ELK3, CIT, SLC37A3, OFD1, FBXO32, CUL2, PTBP2, ESPL1, NUBP1, ALG14, CENATAC, PIGS, TPH1, SRGAP1, SETX, MARK3, XKR7, HPCAL1, BICD2, NPAS1, TYW2, DIXDC1, ENSA, MAP2K6, KIAA0586, CFDP1, NBPF1, GIMAP5, POU2F3, TEF, SNX8, LRRC8D, PANK3, TEX15, GLDC, ZNF596, TMEM67, MT1F, ZNF470, CLTC, THEMIS, CABLES2, LPA, POMZP3, NECAP1, STX8, SEC11A, SLC25A25, RPUSD4, TOP6BL, ZNF451, VEGFA, ECH1, SAMD12, EML4, CTH, KIF18A, USP7, GNG2, CDH13, GARNL3, ANO9, MARVELD1, ZNF799, PRMT7, KTN1, USP32, RCL1, XRN2, STYXL1, SPATA21, ZSCAN18, CAPZB, HSPA13, SLC25A40, KLHL7, SOX12, ARPP19, TMTC4, TMEM45B, NSMCE2, PLIN1, LGALS7B, NSA2, FOXP1, ATP13A1, CDKAL1, ZNF681, ATXN1, TSFM, ZNF81, NAV1, PTPRM, HMGXB3, ZNRF3, ZNHIT6, DYNC2I2, SLMAP, DUSP10, MGAT3, GOLGA4, KIAA0753, OSBPL8, CCDC61, CSRNP2, WASL, PAPOLG, ZNF333, NVL, ZKSCAN5, UBE3A, PIK3R1, PLA2G4B, CDKN3, UNC13D, STRADB, PACS1, RRM2B, TRMT11, SPDYA, GPHRA, ZNF140, ATE1, FGGY, NCOA3, ESCO1, GBP2, MXI1, CCNE2, SLC16A4, THG1L, PLCL1, TXNRD2, TRIT1, PXK, DDX24, WDR27, ASAP2, SLC38A12, NOL10, ABHD5, SMG7, NEK9, ZCWPW1, FAM187B, SPATA24, NCOA6, CREB5, VPS36, ZNF180, ROCK1, LONP2, ITGA4, BTBD10, GSTA3, NUBPL, TLX1, TMEM120B, ITGAE, LMO7, MIS12, SNX25, THRSP, ZNF418, PADI2, ZNF707, SLC39A2, FCHO2, NARS2, SPTBN2, ARFGEF2, ACOT7, G3BP2, MFGE8, STMN4, ZNF175, PCSK6, DENND4A, GGA3, WDR43, UBE4B, GHDC, MYO5A, MRPS10, ARHGAP15, RNF207, DCC, GPR19, ZNF239, ALG3, PIK3R4, GK5, PSMC3, ARV1, CALD1, KDM4A, TCP11L1, UROS, BMP2K, LMO4, OGDH, IL17D, MEIS2, MKLN1, SIL1, ATG16L1, PRDX4, GIT1, GFPT1, FTO, CYP2J2, TCEA3, ARHGEF1, LRPPRC, ELF1, ANXA1, TMEM222, CYP4V2, ABCC1, RET, ADIPOR2, CYFIP2, SLA, EWSR1, SF3A3, SPATA9, SS18, MOSPD2, ECE1, PIK3C3, SLC6A6, JAK1, NBEAL1, GINS3, EXO1, TCN2, DLGAP1, FLAD1, LDHB, SOS1, TBC1D19, CNGB1, ZNF746, RNF20, FHIP2B, PTPN9, TRIM24, RUVBL1, IL33R, DCP1A, POLM, SRRM1, KLHDC8A, ARHGEF7, ZNF836, ZNF326, C2CD3, ALOXE3, IRS1, FRMD5, OBSCN, TMEM80, TTBK1, CACNA1A, KAT2B, TJP2, SP140L, TASP1, PIAS1, IL18R1, CCT4, KLHDC10, PTPN21, SNRNP40, PHACTR1, AP3M2, SLC44A2, ABL2, SLC25A13, EPAS1, MAN1A2, ZNF782, ANO10, LTA4H, RMND5A, FSD2, CTSS, SLC11A2, SMYD2, SCLT1, SREBF1, TRIM11, DUS3L, SORBS1, MAPK1IP1L, CENPK, TNRC6A, AGFG2, NCOR1, DLGAP5, TNFSF9, ARFIP1, CEND1, TSEN2, CSNK1G1, CLASP1, WRNIP1, ZNF564, AIG1, ITPR1, OSBPL5, AHDC1, TCP11L2, DBNDD1, IRF2BP1, SMO, SERAC1, ATF5, ITGAV, DECR1, CEP97, ZMYND15, ARL6IP6, MAN2C1, PLA2G6, COPE, CASP12, FIG4, C2orf42, CYP39A1, ZEB2, PKD1L2, SETD7, MICAL3, CAPRIN1, PHC3, MMP11, SACK1E, RAD9A, SIAE, DNAJB4, KCNQ1, TTYH3, PCDHGC3, PKIG, PTGIR, SSR3, IQGAP1, CREB3L2, SH2D4B, BMI1, DENND1A, ZNF33B, GORAB, NKPD1, TBC1D14, CAMSAP1, ARMC7, ADCY7, CDKL1, NRF1, LUC7L2, FOXA3, PAAF1, ALDH5A1, ABI1, PLXDC1, WDFY2, ZCCHC3, ACSL5, ISG15, ERC1, CEP152, DMXL2, TMC2, EXOC4, SLC26A1, SEMA4D, HEPACAM, CLIP1, STK11, TTPA, PDE3A, CAMK1D, DOCK2, SH3PXD2A, ZNF621, HOOK3, SLC25A41, PTPDC1, NADSYN1, SLC44A3, STK38L, TXNDC16, SLC5A5, NANS, CREBBP, PLEKHA2, UBP1, SLC45A4, PAK2, CENPF, REV1, RNF123, LTBP1, SMAGP, UGP2, LRRC8C, FAM169A, KCNMB4, TMEM219, TBC1D4, MAP3K9, RAB18, MLLT3, TMEM41A, POP1, PXMP4, RAB6A, KPNA5, ZNF221, BAIAP2L1, RXRA, SOCS2, CRIPT, GFPT2, EXT2, WDHD1, ILKAP, SLC12A4, FAM135A, ZNF280A, TANC2, C11orf68, CTDSP2, ARSB, ORAI2, CUL3, SPAG16, FKBP3, ZFYVE28, RFWD3, ALDH3B1, DTL, TSR2, AGPS, EXOC1, PPP3R1, GCDH, PIP4K2B, SPEF2, SUFU, FUBP3, ZDHHC9, ABCB9, ZNF442, SLA2, EP300, SYPL1, SNUPN, ACAP2, IBTK, LOXL2, TMEM135, ACACB, STX17, PDGFRL, NSUN6, PCCA, PSPC1, RPF2, NFKB1, SLC22A15, BANP, CDK5RAP1, XKR9, CCDC40, TIMM17A, PRDM2, UBA6, ABHD6, PROS1, NT5C, ZNF597, ARSK, CXorf58, DDI2, ACADVL, FER, ASH2L, AMZ1, ARID1B, ANKRD36, CLASP2, BRMS1L, LYVE1, DNAH2, FBXW10, ERI3, S1PR4, ALDH3A2, RAD51, NCEH1, ARID4A, SREBF2, FRMD6, BRIP1, BCAS3, TSLP, KMO, PRKD2, DDHD1, USP6NL, ME3, SIN3A, C1QTNF9B, TAF1C, STIL, STK24, AP3D1, COX10, ANKRD26, IPO7, NOP10, LSAMP, VPS8, USP54, PLXNC1, CHD9, DBX1, PPFIBP1, TOR1AIP1, EIF4E3, PPARGC1B, BMF, LRIG2, PTER, DPP4, TMEM64, TXNDC12, PPP1R15A, AKAP7, TATDN1, PRCD, IL16, AGBL2, THADA, SSTR2, PLS1, DDX59, EVC, CXorf38, RCE1, ATP13A2, ITGAM, FANCE, PIP4K2A, CMPK1, CYP2W1, TMTC3, PDK1, HIPK2, SNRPE, OSBPL6, TRPM7, DNAH3, ZNF585B, CANT1, TP53BP1, DCAF7, ASL, ADAM19, SSU72, DCPS, IFT52, PITPNB, NPR2, GLCE, TTLL5, SON, MTX2, AURKA, ZBED4, CLEC16A, PRR5L, ZDHHC7, SMYD3, RICTOR, DISP2, RGL1, RASA3, ELAVL1, TMCC2, DLG2, TP53INP1, ANTXR2, GALNTL6, BBS10, DTNB, MYL4, GNB5, CBFA2T3, CDKL2, CCDC47, PTP4A1, CR1, CTSB, ARNT, ZNF20, BKGD, TRPM2, TJP3, COL23A1, VPS13D, TEX10, SLC39A11, MYO9B, USP13, DPF2, CMC1, NPAS2, TNRC18, OTOR, SRP54, EPM2A, PRKAG2, FURIN, CCDC88A, TAX1BP1, PAK4, ATP10A, CASP10, ABCD4, LRIG1, RASSF5, RIPK1, PKIB, CMTM7, MTSS1, RIF1, SFI1, PLB1, RNF144A, RIN2, SLC7A6OS, NUB1, CARD14, XPO7, MAP3K5, FBXO8, CAB39L, SAMD4B, ACLY, ACVR1B, SMC6, TBXAS1, C2orf72, STYX, PCM1, RTBDN, MLLT1, TTF1, ACO1, IPO5, FUT8, VRK3, TEC, FIRRM, TNFSF14, ZNF28, TRAF2, DNAL4, ITGB2, ZNF157, BST1, EPS8L1, UXS1, IQCH, CHST6, SYNE2, FUCA1, YY1, PLEKHA1, MLH3, GPR180, XRN1, ANKIB1, RAD23B, CASZ1, ANXA2, ADAM9, BRD10, MCOLN2, POLR2J, QTMAN, ARAP2, QKI, FSCN1, RIMKLB, AUH, VPS37B, JMJD1C, EPB41L4A, KIAA0232, ST3GAL5, FCRLA, SECISBP2, PTPN13, MYO1F, GPR155, RPS26, CREB1, MICALL1, CPM, ERAP1, DPY19L1, C12orf75, IQGAP3, FAM107B, AKAP8L, OCIAD2, PLEK, SLC39A14, USP34, BZW2, PQBP1, DYNC1LI1, RNF113A, ZBTB7A, PFN4, HSPA2, MKI67, CSF1, PIGA, PSKH1, MCOLN3, EED, CAND2, TBL1XR1, VCL, IL23A, AP1B1, CD59, BNIP2, RASGRP4, CEP70, WDR70, SLC13A3, DCAF5, PBX4, LSM4, PPP2R5C, NKRF, SLC24A4, HUS1, ZNF846, MAP1LC3A, PTPN23, AVEN, PDZD4, AP3B1, CASC3, CA5A, CNIH3, BAZ2B, RASGRP1, PPP2R5B, ZNF407, CCDC30, EGLN3, NRXN2, MAPRE1, NIPAL3, DBR1, SRA1, C1orf52, FNBP4, LGALS7, EFCAB3, CUEDC2, FAH, ZNF497, WRN, OPTN, MED26, ARPC1A, GRIK5, ECD, ZNF79, RPS14, EPB42, SACM1L, PRPF8, THNSL1, C1orf105, ZNF770, ART3, PLEKHA5, CCNI, METTL9, AOX1, DDX21, RCBTB2, ZBTB35, DCDC1, ZNF385A, NEDD4, RAP1GAP, LGMN, EVI2A, CPNE8, FADS2, AP1M2, AKR1C3, SNRPD1, EFHB, SLC2A8, UVRAG, ZNF331, EIF3H, AIPL1, BSDC1, SFN, PELP1, PANK2, GBP1, PACS2, PNPLA6, ITPR2, HOXB9, SDHC, SS18L2, SKAP2, DDX42, GSTO2, FASTKD4, XPO6, SLC39A8, CADM4, ATP2A2, PEX6, PRIM2, FBXO34, ZNF490, TFEB, ELMO1, UNKL, WWTR1, ITPKC, DGKZ, ARHGAP26, MRPL1, SRPK2, ZNF438, ZNF415, RNF8, KCNAB1, P4HA1, GRB2, APOLD1, OSBP2, TTLL7, ZFAND3, DLEC1, GLT8D1, DISC1, IPO11, HMGCS1, RASL11A, DOCK4, LRP5, UBE2F, MRM1, MLYCD, MYBPC2, ZNF609, EBI3, TARBP1, RBM15B, OR7G3, ZNF701, IL10RA, C3, GCLC, MAN1C1, DIABLO, COG2, PPM1F, TMEM217, RELB, GALNT12, ENAH, ZNF813, GLRX, MRPL48, ARL6IP5, REEP4, VSIG8, GRN, PI4KA, ETV1, PPP2R2A, SCARB1, TTC21B, AIDA, CLSTN3, METAP2, SFT2D2, CEP43, PLEKHA3, BDH1, DHDDS, MAGI3, GLE1, PID1, UQCRC1, ASCC3, PHACTR2, RPGRIP1, DPEP1, LGALS12, SMG1, SLC28A2, MBNL1, KSR1, TGFA, DST, ZNF665, TPD52, FRS2, MAN2A1, SNX16, WDR37, CAMK2G, CDC42SE2, ARL15, WWP1, SNX14, TTLL1, ATXN7L1, HEATR6, ATG3, TRIM54, RSRC1, VSIG10, EGR2, CHD1L, ASCC1, ZNF350, ZNF785, ZNF845, SMAD6, MAPK1, SMARCAL1, PRDM10, PGS1, GOT1, SMCR8, SH3BP5, ATP1A2, MCC, MFSD1, ZMIZ1, LACTB2, LUC7L, SYTL1, POLR3C, POT1, MRPS28, BAG3, MSL1, KPNA6, HADHB, ZHX2, TGFBR2, SMAD5, DHX8, ZDHHC5, ATG7, P2RX5, HFM1, EFR3A, RPL7L1, TRIM38, ARL5A, RPS23, CAST, FHIP2A, EIF3L, IL1RAP, POLR1F, LRRC4B, CLSTN1, DAD1, NFXL1, DYNLT3, KHDC1, SLC39A9, CCR6, CSNK1E, ANKRD46, MYOF, HR, COG5, TNFAIP1, MASP2, JKAMP, POR, ZNF600, IPO9, MTFR1, CCNT2, RNF145, NUCB2, BANF2, GNPNAT1, EDC3, ARSG, ACSM3, DPY19L4, RUNDC1, MNAT1, LETMD1, PPP4R1, ABCC5, CRCP, C1D, UBE2Q2, MCF2L2, MAST2, SACK1G, MAPRE3, ENTPD1, SNAP29, INPPL1, SCYL2, PRPS1, KIF13B, PLEKHF2, MTAP, SMARCD3, ACOX2, HK1, ANKS1A, DERA, DSCC1, PRKCE, RCHY1, ARHGAP27, PRKAR1A, ZNF329, ASAH1, EPS15, ADA, PTPN11, MCFD2, ATP13A3, RCCD1, NCK2, FUT3, ACSS1, ARMC9, SP1, TRIP12, PAXIP1, LYPD5, SOX13, ATP8A1, SRBD1, ATP2B3, CRELD1, GRID2IP, TCTN1, BPTF, HP1BP3, POLR2A, KCNAB3, LRRC49, RPS6KA3, VRK2, KLHL27, TRUB2, RBM17, TRPM1, SUPT3H, EPS8L2, PEX11G, SERGEF, RHBDL3, CDC42EP3, FXN, NELL1, MFN2, PHF14, TNFRSF19, RPRD1A, HYDIN, HABP4, FAM117A, FAM91A1, PC, ATP6V1E2, CDR2L, OS9, RAD50, TOR3A, LRP2, GSTK1, SNRNP70, SLC13A4, TRMT2B, PWP1, SLC9A9, ARRB1, MRPS23, STAU1, NUFIP1, ZNF440, OXR1, NUMB, EEIG2, ANKRD13C, FANCC, CARD8, PARN, RXFP1, RANBP6, NBN, CAPZA2, SRGAP3, GRAP, RAB23, IKBKB, ATF2, TMEM18, ZBTB7B, SLC4A8, CNOT6L, GCH1, BBS5, USP8, ANP32E, KIF21B, STAT4, TYRO3, IQSEC2, STAU2, EPHB6, CC2D2B, PDE12, PDIA4, DDX28, BLTP1, VPS37A, CAPN2, INTS4, TOM1L2, RPL10A, ZNF829, RAB5C, TBCA, CRLF1, BCO2, CD200, TSPAN14, TRIM44, RBM42, NEURL1B, EPX, ZNF592, DDX25, YBX2, RIGI, SP110, SEC61B, KPNA1, RERE, LPXN, HIF3A, RPS6KB2, SNED1, DDB1, CYP46A1, DENND1B, ATP2B2, ATP6V0C, ZNF837, PCDH9, CLTB, SLC38A2, PPP1R12A, BAZ1A, DENND4C, ULK4, ALG9, EIF3M, CTRL, AHCYL2, PAIP1, SLC9A7, MAP3K13, RDH12, RUNX1, IL15, SIK2, FTSJ3, EIF4G3, ZNF141, GPATCH8, SLC6A9, TNKS, CYFIP1, ULBP3, PIGT, ATXN1L, CRYGN, PDCD6IP, TTLL10, UCK1, AMPD3, LDAF1, MAT2A, PPRC1, PBX3, RRP1B, IQCB1, ZNF346, EDEM1, ATAD3B, INPP4B, ELP4, ZNF521, PODXL2, TMEM192, ZZEF1, TNFRSF1A, SMAD4, RENBP, SPATA17, GPSM2, AFF1, RBM25, POLR3B, ANKRD11, USP39, DAAM1, HOMER1, AEBP2, GRWD1, ZC3H8, GATA4, SUPV3L1, ACTB, HECW2, CARD11, VGLL4, DUSP22, MPV17, NBPF14, TRAPPC2, QSOX2, OCM2, DCHS1, COMMD4, REEP5, AFTPH, MAPK8IP1, ATR, GSTM3, TMEM86A, BANK1, IGFN1, PSPH, GIGYF2, TPK1, PCDH1, EBPL, POLD4, CXCL17, TEX14, ARHGAP21, PCDHGA4, TGIF2, DAP3, SH3KBP1, ZNF414, GMDS, ZNF69, LZTFL1, PRR19, PSEN1, PATL1, TIMM17B, TRPV2, PTPRN2, ANKFY1, TSHZ1, TRIM69, CDK18, NUP210L, DDX1, TRAK2, ZNF578, LDB1, PMS2, EFHC1, KALRN, DHX57, SPMIP6, INPP4A, ATP10D, VPS13A, FBXO16, WDFY1, PTPRA, PARD6B, WAC, NSMAF, ARHGEF18, TMBIM4, HNRNPM, BMAL1, GJC3, MICAL2, KATNAL1, TDRD9, RNASEH2B, ANKRD54, TBL1X, MSH2, ZNF496, MED27, USP10, TP53TG5, USP30, BCL2L11, ZNF70, DIS3L, MCL1, MMP15, DCBLD2, UBTD1, N4BP1, PCK2, TRIM14, DGKD, IMPACT, ZNF557, ASCL4, LANCL2, ABL1, PRKCG, PYGB, MBOAT2, DNAJC22, EXOSC7, OXNAD1, DCTN4, RBBP6, SLC26A6, ETS1, RPH3A, MORN3, UBR3, AFAP1L1, NUDC, KIAA1328, CGRRF1, RRAGB, COL8A2, GPR137B, NID2, TDG, WDR17, GYS1, NPM1, PRCC, NEK5, RNF121, COQ2, PHF11, CFAP418, TGFB1, APC, CDK5RAP3, COMMD7, DNAJC15, TRANK1, ARID1A, TMUB2, SMYD4, STIM1, ZNF572, ASAP1, EFCAB6, TGS1, CRADD, ZNF625, FGF14, ADK, WNT7A, DNAI1, DHX29, MSRB2, ABCD3, DLD, FOXK1, JPH4, SLC22A4, SLC26A8, HPSE2, NRSN2, IGLON5, ATP6V1B1, ZBTB11, NAT9, CYRIA, MED21, PLOD3, SUDS3, RPS6KA5, FBXL20, ABCA5, LAMA4, LYRM1, LGALS1, TMEM87A, IRF4, KRIT1, TNS1, GGH, NXT1, SLC35B4, USP47, NUP107, NUP93, AP1G1, TOLLIP, GLCCI1, FAM168B, RFESD, ZNF226, JARID2, PLEKHM3, DOCK10, CKS2, STRADA, HTATIP2, RPAP2, SUCLG2, NSFL1C, EXOC6B, PRMT2, VAPA, ASTN2, CD164, TK2, LRRC28, IDS, TAOK1, UBE2G2, R3HCC1, POU2F1, ZNF480, PPARA, USP28, PPP1CC, MIA3, PIGC, PRKAR2A, GTF2A2, MCM3, BTRC, HADHA, TG, OR4D2, SFXN5, KDM4D, DNAI3, CAPN5, CLCN1, DCAF16, CSGALNACT2, ALKBH8, ABLIM1, SUMO2, MFAP3L, MED13, GALM, MCCC1, SLC27A2, ELP3, PLEKHA6, IHO1, NEDD9, RDX, CHMP1A, RBM4, SLC39A5, EVC2, CPOX, CMTM3, PNPLA7, MORC3, LIPE, RAP2C, SYCP2, SLC31A2, PKD2L2, MATN1, SPTBN1, DARS2, FAM120A, ANXA6, FSIP1, TSHR, PAN3, NRIP3, ASAH2B, AGBL3, ADI1, SUV39H1, UGT3A2, FAR1, PDE6B, AFMID, FMNL2, AAGAB, MASTL, SCYL3, TTC39C, ARID3A, ANAPC1, SIX4, TRIM32, TNFRSF1B, ATP11B, MTMR3, EFNA4, RPL21, GFAP, SYTL2, RBM4B, REV3L, CNOT6, HIVEP1, NPTN, TECPR2, EPC2, CUBN, RPAP1, TRDMT1, MAP3K3, SURF6, HPS5, FXYD5, ZNF143, RCN3, SPSB1, THUMPD2, GLI4, MYLK4, BICD1, FRYL, RIOK1, IL27, CUEDC1, SYT11, SLC25A24, RAI14, MREG, DNAJC10, UTRN, IMPA1, FANCL, TMOD1, GALC, CYB5A, CDC25B, CBFB, UST, RAB15, PTPN2, NEK10, NT5C1B, ABHD2, MYADM, SYNJ2, RFC1, PLIN2, KIF3B, PPP2R2B, EGFL6, UBAP1, FBXL17, GZMB, RCBTB1, ZNF268, NEK6, ELOVL5, CDKN2D, FUT2, IKZF3, FAHD2B, SCFD1, NEK1, MEX3A, WWC3, FBXO21, ZNF275, MED14, TKT, TRIB3, LRRC1, PDLIM7, FERMT2, MB, TAOK3, ATL1, GPHRB, GNAQ, ZNF362, NDUFA12, COL4A3, CCDC62, CEP350, DOCK11, SYNE1, C1QTNF5, PAFAH1B3, OTUD3, BIRC2, C7orf57, SLC29A1, TMEM216, STAT3, ZNF808, CDK1, ZNF680, ITCH, LEF1, SIK3, NDUFS4, ARHGAP18, ZDHHC20, EHBP1, GDPD5, MUC16, PPFIA1, WNT5B, R3HDM1, PEBP4, MMP17, AIFM2, LCORL, IFIH1, GIMAP1, LRGUK, SPHK2, BIRC3, CLPTM1, TMEM11, POP7, CDH26, NPEPPS, HARBI1, STMN1, IL2RA, HERC1, HERC6, LMTK2, TUBA1A, ZNF227, EXOC3L2, TMCO4, CCDC6, PTRH2, IQCK, GPAM, IQSEC1, HCRTR1, EDEM3, OLA1, USP4, NSMCE1, RRM2, LEPROT, SLC22A23, L3MBTL3, PCDHGB5, EEPD1, GGT1, METTL8, TMEM232, FNDC3B, AKAP13, BMPR1B, DNM2, RPL22L1, HSD17B12, ZFAT, SNX24, PREX1, SEMA4B, ATG5, CSDE1, PPP1R8, RRP1, CRTAC1, KLF7, PDE6A, VPS54, IGSF9B, CNIH4, FAM117B, A2ML1, ARHGEF3, CSNK1G2, CCDC152, IGF1R, LASP1, RRAS2, NLRC3, PLCL2, RTN4, SHCBP1, AMIGO1, ABCB10, RGS3, MAP3K1, MATK, DCAF8, NPL, SMARCAD1, INSR, ACTR10, GNB1, VPS29, DYNC1I2, FGB, PRKCQ, SLC8A2, NUS1, DYRK1A, CHD5, SEC14L1, LAX1, SP140, KLHL21, B3GNT8, CTNNBIP1, FLVCR1, MIER1, MNT, SRGAP2, AVL9, PWWP2A, EXD2, WIZ, ZNF565, BCL2, PLXND1, POLR2E, ADAM22, RBL2, SPTY2D1, LSM3, IL6ST, DLC1, RNF144B, TTLL9, SCN8A, SHC4, DCTN2, TBC1D5, KIAA0513, CLCN3, POLD3, TTLL6, IGF2BP3, TMEM14C, DDX46, CCNL1, TECPR1, C11orf58, MTRF1, SYTL3, SNX30, TATDN3, FADS1, CIMAP1A, TSC22D1, MAP2K3, PIF1, IGDCC3, PDXK, BLOC1S2, INTS8, ZNF655, UBQLN2, RILPL2, PARP1, PIK3C2B, EIF3G, EML6, SEC61G, PHF3, RPA1, SLC38A6, SPTLC2, ABCB8, SLC25A42, RPL3, ZNF280B, ZFHX3, YWHAE, PCBP2, SLC6A16, GAS1, PDE4D, NCOA5, RUFY1, HIBCH, UTP14A, SLC67A1, ZNF341, NFATC2, TMPRSS9, MTA3, RECQL5, SLC35E4, CLPX, PAFAH1B2, DHX34, FKBP7, PPIF, SLC27A3, PPP3CC, NCAN, CYCS, PBRM1, TATDN2, EHHADH, SERPINB6, KLF3, VAV3, ELAPOR2, TMEM50B, STX1A, C11orf16, PTPN6, NOPCHAP1, MAP7D2, MYO1C, CSE1L, EPB41L1, HSP90AA1, RNF41, ZNF160, ZNF391, BOD1, SACS, PIP5K1B, ZNF44, RGS10, TXNL1, NUFIP2, PAQR5, CACNA1S, PTPRN, EIF1AX, UBAP2, CREM, UHRF2, NFIX, MTHFD2, CFL2, ACOT9, LYRM4, EPS8L3, DZIP3, FOXJ2, ITPK1, TBC1D10A, SPTBN5, GTSE1, EPHA2, OSBPL9, NFIC, DLGAP2, GJA8, PDCD2, SLC26A11, CMIP, TTC7A, ZCRB1, SPATS2L, VPS4B, FAM76A, PSMA2, CPB2, CNOT10, TCF4, FIGLA, EPC1, CBFA2T2, POLR1G, ZNF267, PSMG3, ESF1, EPHA6, GOLM2, TMEM62, IFT57, LSM14B, UNC13B, CCDC73, RAD52, RPAP3, OXSR1, SMARCC1, ZNF763, PLCXD2, RSF1, CUX1, JOSD1, ADAMTS17, SNAP23, ACCSL, MAP1S, ZNF677, POGZ, ZNFX1, EARS2, MEGF6, SLC16A13, SLC2A13, GRIN2C, SLC25A28, ZDHHC17, PDPR, PASK, GSK3B, DNAJC19, MCPH1, USF1, EXOSC2
